Paper: PMC13644742
Gene lists read by software from the paper's tables and supplementary files (Rummagene). Names were converted to human gene symbols, whatever the organism studied; row order is not kept.

Column: CAS-9999-0-s001.xlsx-Sheet1-Table_S5_436_characteristic_genes_of_PECona
Genes (415): TNIK, RAB10, PWWP3B, APOE, NIBAN1, F13A1, AAK1, PALLD, RAD51B, EIF4G3, STK39, ARHGAP24, FER, OSBPL1A, FNIP2, SASH1, DMD, FKBP5, FBXL7, TANC1, PTPRG, EPB41L2, VAV3, UBE2E2, RBM47, ABI1, NRP1, USP53, SH3PXD2B, ABHD3, ATP8A1, LHFPL6, EPSTI1, CRIM1, PPARG, PLCL1, GNAQ, CARMIL1, ARHGAP31, STK24, KIFAP3, RIPOR2, CFLAR, CPM, CACNB2, CTBP2, JAK2, UST, PLCB4, USP32, TTC7B, SBF2, TBL1XR1, MGST1, NCOA1, MS4A6A, PLEK, PECAM1, CCDC141, PSTPIP2, RNF130, B2M, ITGB8, RELCH, BIN2, FRMD4B, CERS6, VPS13B, MYO1D, INPP4B, PPP1R12B, ACTA2, PDE4D, LPIN1, TTN, FCHO2, THSD7A, LSAMP, MEF2A, CEP350, RIN3, PICALM, DIP2B, RAB7A, RBPMS, ANO6, PBX3, DNAAF9, ANKS1A, ADAMTS12, RB1, PRKN, ARID5B, PLXDC2, BABAM2, APBB2, FNBP1, ARHGAP15, BMPR2, TBC1D1, KCNMA1, TACC1, SFMBT2, FYN, CCDC102B, RUNX1, LCP2, BCL2, ABCB5, SRGAP1, ACER3, GALNTL6, SGCD, CHST11, DLC1, CLSTN2, UTRN, TMEM165, BMP2K, RBM20, NHSL1, BNC2, CD99, PCDH9, GALNT13, FIGN, IGF2BP2, CNTN4, PDE4B, IGFN1, NLK, AKT3, MED13L, AKAP12, RABGAP1L, MAP3K5, PCSK5, EPS8, PCLO, MBD5, CAMK2D, ANK3, BACE2, ROBO2, PTEN, HERC1, AUTS2, VPS13D, MYCBP2, RGL1, MAP1B, MRTFB, PDGFC, MAML2, DOCK8, DAPK1, RBM6, CD163L1, PPP1R12A, PDE3A, SLC37A1, ZNF609, COL4A1, STXBP5, SLC8A1, CDC42SE2, ITGA9, MEF2C, FRAS1, SMYD3, SYNPO2, SLC9A9, CADM2, SVEP1, TNS1, DIP2C, IGF1R, IGFBP7, FLI1, ANKRD44, SSH2, PHKB, MITF, UVRAG, ROR1, SNX29, ADAMTS2, SLC24A3, MARCHF3, MAN1A1, HIPK3, MAP4K4, GAB2, SLC1A3, SAT1, DOCK4, TCF7L2, RASAL2, QKI, PDGFD, RTN1, MEIS2, IRAK3, SSBP2, UBASH3B, AOAH, CELF2, SNCA, UNC5C, PAM, CACNA2D1, PHACTR2, RBMS1, EPS15, EFNA5, SLIT3, PRKCB, COL25A1, TCF4, CDK8, SDCCAG8, TPM1, SCGN, USP33, COL4A2, CERT1, LAMC1, PDGFRB, PRKAR2B, MYBPC1, CD96, MARK3, PLD5, RGS6, ANK2, ANKIB1, TAOK1, DENND4C, NBEA, ELOVL7, MEIS1, PLCXD3, PRKG1, CALD1, ARHGEF3, ZEB2, TRPS1, QTMAN, LMOD1, SORT1, PBX1, JMJD1C, VPS8, TCF12, VCL, GAB1, SPARCL1, ITFG1, RNF213, KIF2A, PBRM1, PDE1A, FYB1, PMEL, MPP7, EBF1, SUSD1, RAP1GAP2, DCLK1, WDFY3, UBR1, FMN1, PAN3, ARHGAP6, CD163, MYO10, MTSS1, ENAH, PPP3CA, EPB41L3, TBXAS1, CACNA1C, C1orf21, NMNAT2, PTPN12, COL5A2, CPA6, BICC1, CLASP2, TMCC1, MAPK10, ROCK1, MYRIP, MRC1, AFF1, APBB1IP, MID1, WSB1, NCOA7, PEAK1, TRAK1, MCTP1, TAOK3, ITSN1, LIN7A, SAMHD1, CCBE1, GNB1, MBNL1, IRAG1, BACH1, SEMA6D, NABP1, TNFAIP8, SH3RF3, ETV6, MERTK, PRICKLE2, EVI5, COP1, MCU, SCLT1, RYR2, FGF13, FMNL2, PACS1, RBPJ, C1QTNF1, ARHGAP21, TENT2, NCOA3, CBLB, NLRC5, SDK1, FRMD4A, ASAP1, ATG7, PRKCE, DAAM1, PRKCH, CYRIB, PIAS1, SRPK2, ARGLU1, MRTFA, PAG1, ARHGAP18, PTPRM, ROCK2, CCND3, FILIP1, ATP2C1, RASA1, LAMB1, NBEAL1, RAB31, CYP7B1, GSK3B, LIMS1, TMTC1, SEC14L1, CALCRL, ACAP2, LMO3, RBMS3, PDK4, SYK, LYST, HDAC9, ITGAV, PDE7A, PTPRJ, TXK, KAZN, JARID2, ARID1B, FCHSD2, JAZF1, LAMA2, RASA3, SLCO3A1, CHD9, NEXN, MYO1E, EXOC6B, ARHGEF7, ATP1B3, PDZRN3, RABGAP1, NAV3, NHS, BANK1, EDA, SPECC1, SOS1, CD36, PIP4K2A, ABCC4, MBOAT2, ANGPT1, FGD4, HERC4, HIP1, DTNA, APPL2, ZFPM2, RERG, MYO5A, TFDP2, ATOSA, ARHGAP10, RESF1, ZMYND8, KCND2, OSBPL8

Column: CAS-9999-0-s004.xlsx-Sheet1-Unnamed_2
Genes (5): IGF1, PDGFD, TGFB1, PROS1, NAMPT
